Paper: PMC4472038 (part 5 of 5)
Source: Rummagene, which extracts columns of genes from supplementary tables. Genes are given as human symbols even where the study used another organism, and not in the table's order.

Column: mmc5.xlsx-Table_S4-Unnamed_83
Genes (9): NUDT4, STMN1, POMP, ISYNA1, KPNA2, NAV1, MYL2, TOMM7, LGALS3

Column: mmc5.xlsx-Table_S4-Unnamed_84
Genes (45): COL5A1, DEK, ILF2, VPS28, EIF3C, MMP15, KHDRBS1, TRIM28, U2AF1, MAZ, TGFB1I1, APOE, EMILIN1, HMGN3, CBX3, CKB, NDUFA11, H2AZ2, RPL36, PTMS, RPS4Y1, ILK, GUK1, MTDH, PTN, TRIOBP, RPS15A, TRIM55, TXNDC17, C12orf57, NDUFA8, TCEAL4, OST4, KHSRP, RBP1, RAB11A, ZNF428, TAF10, FITM1, HNRNPL, SH3BGR, PDIA3, TAX1BP3, PA2G4, ATP6V0C

Column: mmc5.xlsx-Table_S4-Unnamed_85
Genes (15): CD81, ANXA6, YWHAB, CTSB, HSPB1, VCAN, CNBP, NARS1, SNRNP200, KPNB1, PKM, MCAM, PPP2R1A, XIRP1, PRDX2

Column: mmc5.xlsx-Table_S4-Unnamed_86
Genes (6): COL12A1, TSPO, GNG11, ALDOC, PTP4A3, ROMO1

Column: mmc5.xlsx-Table_S4-Unnamed_87
Genes (43): HNRNPDL, HADHB, SMPX, LGALS3BP, RYR2, MACF1, LMO7, MSRB3, ITGB1, HDLBP, SEPTIN2, ACTN1, ADD1, WNK1, TACC2, TLN1, DES, COL15A1, CAP2, FLNC, ANXA5, GOT1, ADD3, HSPG2, NIBAN1, ZMIZ1, FHOD3, FH, PTTG1IP, NDUFS1, ADCY6, LAMA2, PFKM, CRYAB, RTN4, GPI, NDUFS2, MYOZ2, GSN, CAST, GPNMB, CD36, ATP1B1

Column: mmc5.xlsx-Table_S4-Unnamed_88
Genes (24): ITM2B, SYNPO, MYBPHL, TCF4, AQP1, ELN, MAP1B, NUCB1, A2M, DKK3, RNASE1, MYH6, OS9, DAZAP2, MYOM2, SYNPO2L, NPPA, LUM, CCDC80, OGN, SCARB2, C3, FBXO32, PDLIM3

Column: mmc5.xlsx-Table_S4-Unnamed_89
Genes (80): SERPINH1, UQCR10, RPLP2, EEF1B2, CTSD, RPL13A, COL18A1, ATP5PO, LAMTOR5, HSPD1, GPX4, NDUFA13, NDUFB5, UQCRQ, C1QBP, PCBP1, RTL8C, VDAC2, RPL27A, TUBA1B, PFDN5, XPNPEP3, NBEAL1, DNAJB6, UBA52, ERH, PCBP2, MYADM, NDUFB9, RPL12, HBG2, HMGB2, NACA2, HBA2, TMSB10, PTGES3, MDK, SRP9, NFIB, RPLP1, CCT6A, SOX4, TNNI1, FKBP3, PPP1R1A, NDUFA12, NDUFA1, ATP5IF1, HNRNPA0, PFKP, SLC25A5, TUBB4B, NDUFS6, GABARAP, MZT2B, RBX1, COX5B, TUBA1A, COX8A, MORF4L1, UQCRH, HBG1, CELF1, BEX3, RPL32, INS-IGF2, CCT3, UQCR11, TOP2A, QARS1, PPDPF, FIS1, HBA1, PFN1, PSMA7, RHOC, SCP2, IGF2, SMC4, TSPAN3

Column: mmc5.xlsx-Table_S4-Unnamed_90
Genes (15): CALM3, NAP1L1, RRAD, CKMT2, CLTC, MYH7, SMYD1, ADPRHL1, MGST3, FHL2, HRC, MAP3K20, RGS5, UQCRC1, VCL

Column: mmc5.xlsx-Table_S4-Unnamed_91
Genes (21): VCP, FN1, COXFA4, H3-3B, APLP2, HNRNPUL1, P4HB, USP22, PTP4A2, MSN, ZFP36L1, TMBIM6, XRCC5, FTL, PPP2CA, HNRNPU, POPDC2, DAG1, MLEC, RPL15, RBFOX2

Column: mmc5.xlsx-Table_S4-Unnamed_92
Genes (19): MEF2A, PAM, CALD1, COX5A, MB, UBE2D3, PRDX1, ADCY5, DCN, CAV1, IGFBP4, CALU, DDX5, ATP5F1C, ZFP36L2, ASAH1, PRNP, CSRP3, MMP2

Column: mmc5.xlsx-Table_S4-Unnamed_93
Genes (139): TIMP3, CAMK2D, SLC25A4, QKI, IGFBP7, CASQ2, HNRNPA2B1, SORBS2, ITGAV, GASK1B, TPM1, RACK1, PSAP, TTN, NPTN, TNNC1, CYC1, COX4I1, DSTN, ANKRD1, CAPZB, TLE5, ATP2A2, CS, ARF1, VDAC3, NACA, MDH2, STARD7, FABP3, TPI1, TPM2, MDH1, OAZ1, MYL7, TAGLN, TMOD1, HSP90AA1, EEF2, CRIP2, GAPDH, EID1, RAC1, HSP90B1, NES, MYL3, RPL23, EIF1B, NUCLEOLIN, MFN2, CKM, TPT1, FSTL1, MXRA7, RPS3, NUCKS1, LDHA, PRKAR1A, SPARC, COL3A1, RBM24, CALM1, APP, MYL6, COX6B1, COL1A1, RPS11, SELENOW, YWHAG, PLN, ALDOA, CD63, RPL35A, CSDE1, CCND2, CYB5R3, EEF1A2, NIPSNAP2, KIF5B, MYBPC3, NEBL, MTCH1, GNAI2, HSPB7, SLC8A1, MRFAP1, YWHAE, B2M, EIF4A2, KTN1, COL4A1, LAPTM4B, ACTC1, WDR1, NDUFV1, CANX, ATP5F1A, RPL37A, ATP5MC3, HSP90AB1, COL6A1, PGK1, RPL11, EIF3K, PDHA1, LDB3, VIM, PPP1CB, MPC1, ACTN2, ACTG1, GNAS, CIRBP, TECRL, FHL1, MYL9, LAMB2, MYL4, NEXN, COL1A2, CAPNS1, PDLIM5, CLIC4, ATP5PF, BZW2, EIF4G2, TGM2, TNNT2, IDH2, LDHB, SARAF, MAP4, IGFBP5, CCNI, SKP1, GJA1, SFRP1, COL4A2, PEBP1

Column: mmc5.xlsx-Table_S4-Unnamed_95
Genes (84): KHSRP, CADM1, HSBP1, PSMB7, TMEFF1, PEG10, NR2F1, UQCRQ, BRK1, HBE1, DDX1, FBL, CLPS, CTXN1, HNRNPR, PPP1CC, EIF3K, LMNB2, EEF1B2, TRA2B, CYC1, PRPF40A, TCP1, SYNCRIP, MEIS2, ZNF503, GJA1, ROMO1, TSPAN6, PA2G4, SSBP1, U2AF1, HNRNPAB, HMGB2, PPP1R12A, DYNC1I2, ANAPC11, LRRC75A, ARF4, APEX1, RTCB, C1QBP, CUX1, TYMS, RANBP1, CBX3, GAS1, LYPD1, PRPF19, NDUFA12, MRPL20, HOXD10, HMGA2, RAB5C, TXNDC17, TBCB, RCN2, RBBP4, MDH2, CST3, EIF3C, FZD7, ERH, YWHAH, NR2F6, NDUFB9, SMC4, LBR, EIF4A3, STMN1, IGF2BP1, ID4, NASP, FKBP3, TACC3, PPP1CA, NNAT, SMARCE1, DPYSL2, PXDN, ATP5F1E, PPP2CA, H1-10, KPNA2

Column: mmc5.xlsx-Table_S4-Unnamed_96
Genes (92): PCDHGC4, PNPLA2, FUT5, HES4, EGFL7, RARRES2, COL5A1, RASSF7, PCDHGA6, ITGA8, PCDHGA4, RABAC1, CYP1B1, RAP1B, CRIP2, DNAJC8, TOMM7, ARHGDIA, MMP2, RAB34, SH3GLB2, ZNF90, TAX1BP3, NDUFS6, TRIOBP, SELENOW, MXRA8, TCF21, PCDHGA3, PCDHGB6, MYL9, PCDHGB2, PCDHGA5, LAMTOR5, FAU, SIX5, PCDHGB3, PNKD, PCDHGA11, PHB2, PCDHGB4, PRKCSH, CKB, PCDHGB7, NDUFA11, PCDHGA7, PCDHGC3, MAGED4, EVA1B, FAM171A1, CLDN11, PCDHGA1, PCDHGA10, MAFB, FBXW5, CDKN1C, FXYD6-FXYD2, MRPL33, ZMYND8, SKI, INTS1, SPSB3, VAMP2, NOTCH2, PCDHGB1, CDC37, COL21A1, SEMA3B, PCDHGA8, TERF2IP, FLRT2, ELN, PCDHGC5, TBX2, RNASE1, SPG7, SELENOH, HDAC6, ATP2B1, PSME1, LTBP3, FXYD2, FCGRT, TGFBI, SMIM24, LMAN2, PCDHGA9, COA3, PCDHGA2, PTN, PCDHGA12, TMEM98

Column: mmc5.xlsx-Table_S4-Unnamed_97
Genes (874): IPO7, KIDINS220, TACC1, LRATD2, ALDH2, HSDL2, SERINC1, MGP, CMBL, FLNB, ACSM2A, ARSD, EPAS1, SALL1, CAPZA2, ALDOB, CLCNKA, TNPO1, CNN3, CXCL12, MRPS6, SPTAN1, TLN1, NTN4, PROM2, SDCBP, BAZ2A, POU3F3, CPD, RPN1, EIF4G1, IGF2R, CCDC198, HLA-DRB1, NDUFS1, RBM5, MOB1B, YBX1, CHD2, MYO6, ADH1B, MGLL, TINAGL1, KNG1, HADHA, RNF213, ETS1, ATN1, ATP6V0E1, EDNRB, NFAT5, ERBB2, ZFP36, RGS5, LANCL1, SLC38A1, LAMP2, RPS8, PACSIN2, TCIM, COL14A1, ERLIN2, THRAP3, RPL27, TAX1BP1, CD151, AP1G1, TPM3, NKTR, SULT1C2, PLCL1, IGF1R, KLF9, MFN2, FBXL5, PRDX1, CNP, PTBP3, FAM107B, EIF5, G3BP1, CA2, HLA-DPA1, PHLDB2, AKR1B1, PTGER3, EPB41L1, PRKAA1, GLUL, LAMP1, SOD1, BPNT2, STAT3, NRP1, REEP5, RASD1, CPT1A, ANXA5, CYFIP2, PCGF5, PREPL, EHHADH, NDUFA10, ENPP2, GLUD1, SSR1, RAB11FIP3, PROX1, RPS24, ARHGAP24, ZNF664, PDHA1, TMED7, ARGLU1, HSPB1, TM4SF1, ZNF24, ZC3H11A, CGNL1, ATP13A3, TMPRSS2, CCNL2, STAT1, FOSL2, EPS8L2, LGR4, ALAD, RHOBTB3, PFKFB3, IVD, DHX15, EWSR1, SLC16A12, RERE, DST, ATP5PB, PIK3R1, PDGFRA, AFF1, SDHA, SLC44A2, PTK2, SERINC3, MYO1C, DLST, CXCL14, QKI, SEC62, ASPH, TGFBR2, PLS3, DNAJA1, RAD23B, RPS19, SCP2, PTMA, LMAN1, ADH5, COPA, MAP4, RBMX, SRSF10, MGAT5, SASH1, WAC, PALLD, ILF3, HLA-B, NOTCH3, CCND1, HIGD1A, MARCHF6, CNDP2, ZDHHC2, CD164, JAK1, TMEM176B, COL4A4, GOLGA4, PTPN13, CTDSP2, NDFIP1, WWTR1, MTMR10, ANK2, ANXA11, LAPTM4A, SPAG9, CMTM4, RPS20, RANBP2, SRSF3, CLMN, FUS, ACSL4, LUM, SNX19, CDH1, HLA-E, CRYL1, PAQR5, TGM2, EIF1, JAG1, TNC, SERPINA5, TNIP1, MATN2, EEF1A1, AQP2, ATP1A1, RDX, DOCK1, OSBPL3, FARP1, IL6ST, PPP2CB, TMBIM1, ATP6V1B2, LIMCH1, AZIN1, LIMA1, AP2B1, USP34, ARCN1, ARRDC3, TMEM123, SERPINA1, SRP14, TFCP2L1, PRCP, DCN, RAP1GAP, USP9X, PPFIBP1, BRD2, TIA1, UACA, PPP1R1A, LRPPRC, AK4, ZHX3, LRRFIP1, EIF3A, HERPUD1, TMEM106B, WASL, LITAF, ALDH1A1, RCAN1, VAV3, STK24, AGRN, RBM3, VPS13C, AMD1, SDHD, CYB5R3, SF3B1, LAMC1, SEPHS2, ABHD2, ESYT2, AQP3, TBC1D1, SLC12A3, HMGCS2, LGALS3BP, PAM, CMPK1, ITGB1, GLG1, PFKL, AFDN, CALM2, SLC3A1, SNRK, DDB1, SDC1, DHCR24, SEL1L, CLDN8, AIF1L, SNX3, MAL2, EFHD1, FKBP5, CDC42BPB, ADI1, MAOA, SLC5A3, PHLDB1, CNOT1, GOT1, NPNT, ADAR, HIBADH, SNX1, GALNT11, NEDD4L, DNAJC10, TRIM2, GDI2, PDXDC1, TBC1D16, LTAP1, EIF3E, PDXK, TGOLN2, STT3B, NCKAP1, EMCN, RBL2, CLINT1, HDLBP, TMED10, UGT2B7, AEBP1, HNRNPC, ITGA3, DUSP1, KCNJ1, RAB6A, PEPD, HIP1, TUG1, PLXNB1, TACSTD2, HIPK3, GANAB, MBTPS1, SORL1, PIGR, STAT6, B4GALT1, CAVIN1, RPL37, SHMT1, SLC7A8, CLU, CA12, GLS, SGK1, IQGAP1, ST6GAL1, ARHGAP29, SURF4, PTPRF, PGRMC1, ZC3H7B, UBQLN1, PRDX6, HSPG2, STAU1, SERBP1, KIAA1191, CDC42, DMGDH, ERBIN, CDV3, VAPA, TAGLN, CD9, TRIM8, C6orf89, GNB1, MUC1, CLCN3, HSPA9, SRSF1, DYNC1LI2, BICDL1, CRIM1, MFAP3L, CAMK2N1, HSPA5, AP2M1, PDE4DIP, PTPN3, BHMT2, HNRNPH3, CD2AP, DYNC1H1, CREBL2, SPTLC2, ATP2A2, KPNB1, COL4A3, HSPA8, SH3BGRL, EIF4EBP2, EPCAM, TMEM245, BTF3, FAM120A, CAT, MYH9, OSBPL8, IPO5, HNRNPH1, SF3B2, CRTAP, TSC22D3, ENO1, ABCD3, SAP18, NBR1, KRT19, NCOR1, AQP1, AHNAK, LARP1, ANPEP, MYL12B, H1-0, TMSB4X, CYS1, BCLAF1, SKIC3, HS6ST1, AFF4, PNN, RPL19, TOP2B, TBC1D9B, NDRG2, DAPK1, NTRK2, FXYD4, TPR, MCL1, SLK, HIF1A, SCRN1, ACSM2B, CAPN2, CD59, CD74, RPL22, ATP6V0A4, PDGFRB, STAG2, GOLGB1, LRRC32, ABAT, WNK1, NR1D2, ARPP19, CYB5A, USP53, SCNN1A, CDC50A, SYNE1, NUDT4, BLTP2, ATRN, RAB1A, ITPRID2, ADGRF5, DIAPH1, SEC31A, PTP4A1, ARHGEF17, RPL18, CALB1, TMEM72, KCTD12, SYPL1, SPATA13, TUFM, MECOM, RPL10A, OCIAD1, SRSF6, RPL4, PLAT, ARPC2, DNM2, ALDH9A1, CPE, ISCU, GPX3, MPRIP, KL, YWHAZ, TMED5, PKP4, TRAM1, XRCC6, EIF3L, ATP2C1, RPS9, ATP6V1A, CTDSP1, CAP1, ACADSB, SLC30A9, CDC42BPA, RBM39, USP24, CASR, ACADM, SORT1, ATP5F1C, HECTD1, SCNN1G, N4BP2L2, GSTK1, OGDH, PRKX, AK3, IGFBP3, ACACB, MCFD2, SPNS2, CREB3L2, BLTP1, TRIP12, CFL1, ALDH3A2, RAB10, ANXA4, NEBL, EZR, TBC1D4, BHLHE40, SPCS3, HSPA4, UBXN4, TARDBP, KLF6, SREBF2, LIFR, MME, PDK4, KIFC3, UBB, TIMP2, MKLN1, CAPRIN1, OS9, PARM1, SON, CGGBP1, SPOCK2, SNRNP70, SMARCA2, DDR1, WDFY3, CAB39, RAPGEF3, CAST, OGDHL, ACTB, RRBP1, KCNJ15, RPL8, LRP2, THY1, INTS3, RPL5, SCIN, PLPP3, ERMP1, PAFAH1B1, DDX24, ZFAND5, HLA-C, CYSTM1, PTPN11, LPIN2, ZRANB2, PRXL2A, SPTBN2, C11orf58, NFE2L1, AHCYL1, CTSC, PKHD1, VDAC1, HSD11B2, CLCN5, SLC22A2, NDUFA5, HLA-A, RPN2, PBLD, SPP1, RPS14, ATP6AP2, CRYZ, CUBN, TM9SF2, WLS, MSI2, ATP6AP1, TNS2, RNF11, DEFB1, OSBPL9, SLC25A3, BTG2, PDLIM5, SDC4, JUNB, CLCNKB, IMPA2, IDS, CLIC4, HUWE1, MAPK1, DAB2, SLC5A12, ASAH1, ACVR1B, YPEL5, ST13, SDC2, DCAF7, TSPAN12, MAN1A1, NAA50, PLEC, DSG2, FNBP1L, NR4A1, BICC1, SRSF11, SERP1, PLAU, OSBP, PATJ, NFE2L2, RPS23, MYO10, ARHGEF12, TMEM213, OGA, UHMK1, ECPAS, OBSL1, IVNS1ABP, UTRN, KCNJ10, LTBP1, PCNP, G3BP2, KCNJ16, PRRC2C, GHITM, WWC1, TSPAN33, KIF1C, GSTM3, VMP1, EIF3H, TSPYL1, LMO7, ATP5F1B, RALBP1, WDR72, LPP, TWSG1, SEPTIN7, CCDC47, CTSH, AKT2, GPRC5B, ARFGEF2, UBE2H, PCM1, TIMP3, MYL12A, ARLN, ACIN1, BAG6, COX7C, TRIB2, MIOX, GNS, NONO, ACAT1, SF1, PCYOX1, SLC60A1, DLD, SYNPO, KLF13, COBLL1, LEPROT, ACSL1, TBL1XR1, PDZK1, STOM, MBNL1, SETD3, DUSP6, SLC40A1, CTNND1, SLC38A2, GPI, YME1L1, CSRP1, ASS1, CTNNA1, TMEM248, MAT2B, CPNE3, RNF10, AKAP9, FAM168B, GATM, CCDC50, TOMM20, THBS1, NAT8, MTR, PICALM, LRBA, ARL1, ABLIM1, RBM25, PRRC2A, TOB1, LMBRD1, ECHS1, EPHX2, WDR6, HLA-DRA, SUCLG1, RPL3, ACTR3, SYNE2, LRP1, PIK3C2A, PKD2, KIF3B, CYCS, GPR107, EVC, ZBTB4, RNF152, MAT2A, SEPTIN9, YAP1, ITGA6, MYH11, CAND1, FAT1, HSPA2, OXCT1, CD46, CYBRD1, HNRNPK, SERPING1, ENG, RTN4, ANAPC16, PLEKHB2, OGT, PJA2, RAB2A, DDX3X, ZBTB44, PUM2, DSP, ADD3, HADHB, SCOC, SEC14L1, PLXNB2, C7, TUBB, RAB7A, EGF, PPARGC1A, SIK1, PTPRB, MBNL2, SECISBP2L, KIF12, LASP1, ADAM10, DDAH1, BKGD, ALDH6A1, PCK1, RPS6, PAH, GNAI1, RBM47, TMED4, PDCD6IP, U2SURP, BTG1, BMPR2, TPM4, HDGF, GNG12, EFCAB14, TMX4, RPS4X, RTN3, NARS1, KTN1, MORF4L2, PTBP1, GOT2, TSC22D1, UQCRB, UBR4, SPTBN1, CALR, NUDT21, TJP1, UBC, PDZK1IP1, CPEB4, UGT8, SMG1, CTTN, WSB1, LRP10, TMEM52B, UXS1, UBA1, TMT1A, GATD3, PRPF8, SNX5, PKM, YWHAQ, RPL31, EIF4B, CCN1, SUN1, ZMYND11, PRDX3, AMFR, KIAA1217, SLC25A6, ANO6, BSG, FBLN5, GABARAPL1, PRSS23, TNS1, FGL2, ITGA1, ADGRG1, HSD17B4, NCOA7, ADGRF1, GLYATL1, ODC1, SFPQ, SLC25A36, CRYAB, SLC4A4, JUP, ARL6IP1, ZFR, ACTN4, SLC13A3, ARHGAP5, TNS3, GOLM1, BNIP3L, HNRNPD, MATR3, NNT, PDE1A, RHOB, ANK3

Column: mmc5.xlsx-Table_S4-Unnamed_98
Genes (113): MORF4L1, CCND2, SNRPB, ID3, MCM7, PTMS, PCBP1, KDELR1, TMPO, RBX1, TCF4, CTBP1, EVL, CCT6A, PSMA7, SERPINH1, HNRNPL, PDIA3, VPS28, RPL36, RPL32, LAMTOR4, SMARCC1, RBFOX2, COX8A, ELOB, INS-IGF2, ID1, CAPZB, MTDH, PDIA6, NES, RPLP1, TUBB2B, HBA1, RPL27A, NACA2, POMP, RPL12, TOP2A, NDUFA1, NBEAL1, MZT2B, CLTA, MRFAP1L1, PAX2, ATP6V0C, ANP32B, SOX4, MZT2A, NDUFA13, TMEM205, ATP5IF1, UQCRH, CELF1, WDR83OS, MEST, RPS4Y1, FKBP8, BEX3, ATP5PF, MIF, HMGN3, PPDPF, GABARAP, TAF10, MDK, TUBA1B, CS, CCT2, GNG11, FIS1, FOXC1, DEK, TUBB4B, TUBA1A, NDUFB11, XPNPEP3, HNRNPA0, RPLP2, ILF2, RTL8C, MARCKSL1, RBP1, C12orf57, PSMA2, TMSB10, SRSF2, COL1A1, PFN1, ZNF428, GPX4, H2AX, EMILIN1, TRIM28, ELAVL1, MACROH2A1, RPL13A, UBA52, ATOX1, COX6B1, ISYNA1, NPHS2, MTPN, PFDN5, VCAN, TMEM258, IRF2BPL, HBA2, RPS15A, MAZ, HBG2, NAA38

Column: mmc5.xlsx-Table_S4-Unnamed_99
Genes (49): TTC3, GPC3, LDHA, MRFAP1, ZMIZ1, DAP, DDX5, QARS1, DSTN, HP1BP3, YWHAE, HNRNPDL, PAX8, ITM2B, HNRNPUL1, NAP1L1, HSP90B1, VCP, LAMB1, MYH10, NUCLEOLIN, PGK1, COX4I1, CTNNB1, PTTG1IP, KDELR2, IDH2, CHD4, CALM1, GSPT1, SLC25A5, PABPC1, RAC1, CBX5, TSPAN3, EIF4H, UBE2D3, SARAF, HNRNPA3, HMGB1, HNRNPF, RAB11A, IRF2BP2, YWHAG, XPO1, STARD7, ADD1, SRSF7, SPIN1

Column: mmc5.xlsx-Table_S4-Unnamed_100
Genes (60): RPS16, S100A6, SELENOF, AOC1, DAZAP2, NUMA1, ACAA2, SLC12A1, NDRG1, APOE, FGFR3, ATP1B1, FN1, GSN, SCARB2, LENG8, CD81, MAL, ITGB5, LSM14A, A2M, TMEM59, APLP2, CDH16, VCL, UMOD, BHMT, PFN2, DAG1, NUCB1, BGN, VEGFA, PAPOLA, RAB14, SEC61A1, CCN2, TMED2, PBX1, ACADVL, UQCRC1, COL12A1, LAMB2, JUN, MTURN, PNISR, SAT1, MOXD1, NHSL3, PLVAP, NPTN, ARF3, SFRP1, MYLK, PTGR1, CHD3, MACF1, RPL13, CTSL, GRN, ITGAV

Column: mmc5.xlsx-Table_S4-Unnamed_101
Genes (121): MSN, B2M, RPL37A, HNRNPU, ENSA, SNRNP200, EID1, GAPDH, COL3A1, MDH1, HIPK2, POLR2A, TPT1, OAZ1, TM9SF3, IGFBP7, EIF4G2, CNBP, NR2F2, DDX17, KIF5B, SRSF5, CSDE1, TPI1, HSPD1, COL18A1, WDR1, GNAI2, EIF4A2, H2AZ2, SRRM2, ZFP36L2, NUCKS1, DHX9, COL1A2, PTGES3, PCBP2, EEF2, HACD3, CLSTN1, HSP90AA1, MYL6, MLEC, LUC7L3, RACK1, GSTP1, RPL35A, PPP1CB, LAPTM4B, CTSB, ITM2C, CALD1, RPL11, COL4A1, ACTG1, HSP90AB1, FOS, SPARC, IGF2, VIM, KHDRBS1, PPP2R1A, CALM3, CIRBP, RAD21, GNAS, CANX, PTP4A2, RPL23, ZNF207, CCT3, RHOA, HNRNPA2B1, FLNA, P4HB, PRKAR1A, CCNI, COL6A1, TLE5, XRCC5, COL4A2, PSAP, SET, FTL, IGFBP5, USP22, CAPNS1, IGFBP4, TPM1, SEPTIN11, NACA, TMBIM6, RPL15, CD63, ALDOA, ZFP36L1, MAGED2, H3-3B, RPS11, LDHB, SRP9, PODXL, APP, SEPTIN2, ACTR2, CLTC, ATP5MC3, C6orf62, MTCH1, SPINT2, ATP5F1A, BCAM, PEBP1, CTSD, RPS3, ARF1, EGR1, SKP1, YWHAB, FSTL1, NDUFV1

Column: mmc5.xlsx-Table_S4-Unnamed_103
Genes (114): PLAC9, ANOS1, CD81, ERH, ATP6V0C, SARAF, CALD1, TUBB2B, CBX3, EVL, HIC1, VPS28, QARS1, NPTN, SEPTIN2, TMPO, OS9, KHSRP, ID3, TXNDC17, SPIN1, GJA1, JUN, SEPTIN11, PDIA6, MAGED4, COX4I1, PDGFRA, SRP9, COL8A2, ATP5F1E, ILF2, FOS, YIPF5, BRK1, GSTP1, IRF2BPL, MTCH1, GAS1, HMGA2, MLEC, GAS2, ELAVL1, S100A10, ATOX1, RABAC1, CTBP1, HBE1, CXCL14, ANP32B, TSPAN3, TRIO, ROMO1, MIF, IL11RA, PDIA3, PITX1, DPYSL2, RHOC, MAGED1, TGFBI, RAB11A, FGFR1, SFRP1, ITM2C, SULF1, CHD3, FBN2, TOP2B, RPS4Y1, SMARCC1, SSR4, SIX1, HSP90B1, CALU, ZNF207, GUK1, CCDC80, SEPTIN6, EMILIN1, BOC, PA2G4, PSMB7, MAP4K4, NASP, EEF1B2, CD99, BASP1, CALM3, PXDN, PGK1, HNRNPDL, TOP2A, GPC3, KDELR1, CNMD, TAX1BP3, PTN, STMN1, SH3BGRL, U2AF1, DDX5, MZT2A, RUNX1T1, RAB5C, C1QBP, MAP1B, CPE, MRFAP1L1, CRABP1, LRRC75A, RBP1, TTC3, ZNF428

Column: mmc5.xlsx-Table_S4-Unnamed_104
Genes (75): MYL6B, AKT1, ARHGAP36, UQCRQ, MRLN, CAV3, FITM1, TNNT2, MYADM, IGFBP7, JUND, MTDH, TSPO, ADPRHL1, NDUFA11, FGFRL1, LAMB2, SPATS2L, C4orf54, MCAM, MYOM2, NRK, ASPN, EXOSC7, UQCR11, MYL4, FUT5, CASQ2, MRPL33, MYL9, EIF3F, LRIG1, CAMK2D, CRABP2, GPX7, TGFB1I1, LDHB, FNDC1, CALML6, IL17B, GATM, BBS5, NDUFS6, ABLIM3, RNASE1, ATP5MC2, ARMCX3, CRIP2, RAD21, S100A6, SYPL2, GNG11, MTURN, MYOG, GAMT, HIF3A, KLHDC3, AK1, TMEM52, CDH15, BRD3, CCNG1, COL6A2, ARHGDIA, HSPB2, MYL3, TMEM258, YWHAB, NDUFB11, ASAH1, AGL, BCAM, TPPP3, PKIA, MACF1

Column: mmc5.xlsx-Table_S4-Unnamed_105
Genes (540): GHITM, DYSF, VCP, PRKAA2, NFIL3, BAG6, STYXL2, ZYG11B, ASB8, PDE4D, FYCO1, WNK1, XIRP2, CACNA1S, UQCRC1, ACACB, ACOX1, TMOD1, RYR1, HLA-E, STK40, TOR1AIP2, ACTR1A, CAVIN1, SON, THRAP3, MN1, PNRC1, DDB1, TRDN, ZFAND5, SEC31A, UBR4, NCOR2, FBXO32, UQCRC2, IGF2R, TMED10, SMYD1, PALLD, MYBPC2, CST3, RPL5, SLC2A4, CD59, B4GALT5, CTDSP2, NFIX, OGDH, RPL31, SYNE2, TRIM54, FLII, NPLOC4, KPNA6, CALCOCO2, COX6A2, ATG9A, BCL6, TSC22D1, SYNCRIP, WBP2, DYNC1H1, FKBP4, KLF9, LPP, GPX3, RPUSD4, SLC7A2, ANXA7, PAFAH1B1, RAD23B, RPL27, CLCN4, LTAP1, ZZEF1, FOXO1, CUL4A, MBNL1, USP9X, LRRC2, ACTB, RRAGD, CASQ1, FBXO40, SMAD4, HK1, ARHGEF12, DHRS7, ACADVL, OBSCN, ETF1, UGP2, CEBPB, RBM38, EIF5B, NAA50, DDX17, NEDD4, EIF4EBP2, SLC44A2, CD74, MKNK2, PRPF8, SPAG9, H6PD, INSR, FHL3, GYS1, DDIT4, FBXW5, ASB2, MYF6, RAD23A, KPNA1, NBR1, NIPSNAP2, SF1, NNT, CEBPD, RAB21, UBC, PPM1A, EPS15, ITM2B, EHBP1L1, RPL38, BCL2L13, LAMC1, RAB2A, HSPA9, USP7, GSPT1, MLXIP, JAK1, SMG1, AKAP6, TEAD1, VPS4A, RPS2, POLDIP2, RPL10, NDUFS1, CPEB4, VDAC1, ARL8B, RPS9, CRYAB, SAR1B, SNTA1, ECPAS, TSPYL1, CD55, ZFAND3, SCN1B, PHKA1, RPL4, PHC2, MLIP, ENO3, AHNAK, RPS4X, PER1, NCKAP1, RERE, RTN4, SORT1, EIF3A, RPS24, ARID5B, GABARAPL1, PTP4A1, RPS8, FKBP5, PDLIM5, MFN2, IPO7, KLHL30, HADHB, STAT3, LPIN1, SPEG, SYPL1, RAB7A, RPS5, MITF, UBE2R2, JPH1, TBC1D4, RPS6, IL6R, CLIP1, TCEA3, DUSP3, BRI3, NUMA1, GCN1, SPARCL1, GLUL, RPL10A, AMPD1, CRIM1, IARS1, PPP1R1A, SPTBN1, MAP1LC3B, NFIC, CHMP1B, ZBTB47, LAMP2, HUWE1, CSPG4, PPP6C, TIMP3, RETREG1, RAB10, DDI2, MTOR, SERINC1, TRIP10, HJV, PRRX1, STAC3, SYNPO, SLC3A2, PRRC2A, CLTCL1, PLEKHM2, CD99L2, SYNPO2, COBL, HDAC4, SYNGR2, PACSIN3, UBE2D3, PLEC, CHCHD3, GYG1, TOM1, EIF1, ARL6IP5, MYH11, SDHA, GPD1L, TUBB, SCN4A, UCP3, NR3C1, RPLP0, MYOT, C1orf21, CANX, ZBTB44, VWF, LARS1, BTF3, SLC19A2, TMED5, TRIM63, DUSP1, PHF3, CYB5R1, ADSS1, GBF1, TCAP, AKAP1, AMFR, PLIN2, CDK5RAP2, KLHL21, RHOB, PAM, STOM, PPDPFL, ARRDC2, GMPR, CMYA5, USP13, RGS5, CTNNA1, ATP5F1B, EIF4B, PABPC4, TNIP1, KEAP1, SGCB, RPL30, ETS2, CORO6, C10orf71, PLN, NEK7, PTPN11, HSPB1, RPS23, FABP3, POPDC1, FOSL2, MYH7, FEM1B, PFKFB3, MYPN, AFF1, MAP3K20, IL6ST, RPL19, PCNT, USO1, YBX1, MEF2D, DLGAP4, RBFOX1, SQSTM1, KIF1C, STK25, RNF10, UBA1, CCT7, ANXA11, PKM, SIK2, TRIP12, UACA, ADD1, RPS18, BPNT2, ATF4, TPM3, PRKDC, HECTD1, CEBPG, PLIN4, COQ8A, RPS14, USP24, MYO18B, UBQLN1, SLFN5, ATP1B1, SLC38A2, G3BP1, C1orf198, FOXO3, FXR1, EIF3H, UBAC1, ASB5, PBXIP1, PRDX1, SLPI, PPP1CB, KARS1, UBB, RORA, PRKAR2A, ANKRD40, FAM120A, ACSL4, IDH2, MYOM1, BAG3, RDX, SERBP1, UBE2G1, DIAPH1, ZRANB1, CACNB1, HDGF, KTN1, OPTN, PHYH, MYO18A, ACO2, DNAJB6, FYTTD1, DDX3X, RPL29, SRRM2, RAPGEF1, MAOA, SLITRK4, KIAA1217, LMOD2, ACSL1, TACC2, CACNG1, PSME4, KDM7A, MARCHF6, DEPP1, GPRC5B, RAF1, GOLGA4, UNC45B, FOXN3, DMD, KLF6, NRDC, IP6K3, KPNB1, PSMD3, MB, CALR, SSH2, KLHL40, CITED2, COX5A, CAPN2, SRL, DST, COPA, G3BP2, STAT5B, ATP1A2, ZBTB38, ALPK3, GOT2, TNS1, DYRK1A, ADCY9, STIM1, CHP1, SUPT6H, RMND5A, PPP1R12B, GPI, TUBA4A, RXRA, ST13, CKAP5, TMBIM1, PCMTD1, EIF3B, DDN, CDV3, SF3A1, SUN2, KPNA3, DCAF8, ITGA7, SETD7, MCL1, KCMF1, ILF3, NPEPPS, IGFN1, QKI, LMOD3, EIF5A, HRC, CLPTM1, EIF4G1, PCM1, MFGE8, MYH14, PSMD11, COPS2, HADHA, CD164, MYH1, ZFP36, DEPTOR, PPP3CB, DCAF6, PDLIM1, SH3GLB1, SLC25A4, NRAP, ESYT2, CTSB, TXLNB, SYNPO2L, GDI2, CKMT2, NFE2L1, PYGM, LARP1, CUL3, MT1X, PRDX6, ACTC1, LRPPRC, RPL3L, CHD4, NIBAN1, PFN2, SYNM, MYH9, UBR3, RAB12, ZFP91, PGM1, STARD7, PFKM, TMEM38A, RPL37, ILRUN, BTBD1, SERINC3, RPL8, PSMD2, EGLN1, MAST2, ALKBH5, USP25, USP47, APOD, SYNC, PUM1, MATR3, NDRG2, HSPA8, SSRP1, CRKL, CIPC, IPO5, EPAS1, TLN1, IDE, PPP1CC, RSL1D1, ABLIM2, KPNA4, EPRS1, GLRX, MAP7D1, CAND2, SORBS1, SLC25A3, CAB39, AARS1, HIPK3, XIRP1, YBX3, PDK4, PADI2, HSPB6, TBX15, TSC22D3, AMOTL1

Column: mmc5.xlsx-Table_S4-Unnamed_106
Genes (143): PCDHGC3, PCDHGA4, OGN, XPNPEP3, TUBA1B, SELENOW, ATP5MC3, RBX1, H3-3B, JPT1, ELOB, TUBB4B, NBEAL1, OST4, ELN, FKBP3, LGALS1, HBA1, ANAPC11, PCDHGA12, MDH1, POSTN, RPL12, COL5A2, COL4A2, COX8A, MZT2B, SERPINH1, EIF3K, PCDHGA5, PCDHGB7, HBG2, FSTL1, FN1, PCDHGA11, GABARAP, ZNF90, PCDHGA6, HBG1, ATP5PF, ARF4, RBFOX2, PCDHGC5, TOMM7, NDUFA13, CIRBP, ITM2A, PCDHGA9, EGR1, GNAI2, PFN1, UQCRH, HBA2, LUM, LMNA, TAF10, MMP2, RPL13A, H2AZ2, PCDHGA3, PCDHGA2, MYH3, CDKN1C, IGF2, COL6A1, MAZ, MYL6, CAPN6, TPM1, PCDHGA7, COL1A2, NDUFA1, PCDHGC4, HBB, COL4A1, SKP1, COL5A1, MEST, RPL36, SOX4, RTL8C, DLK1, NACA2, NFIB, CKB, PCDHGA8, PCDHGB1, FAU, PEG10, PHB2, TUBA1A, TPI1, PCDHGA1, BEX3, INS-IGF2, ACTR2, NUCKS1, FKBP8, ISYNA1, KCTD12, IGFBP4, CCT2, MAGED2, KHDRBS1, PCDHGB3, PCDHGB4, HNRNPA0, RPL27A, PCBP2, FIS1, TMSB10, PDLIM7, PPDPF, ZFP36L1, CAPZB, PCDHGB6, C12orf57, COX6B1, RPS15A, PCDHGB2, CCT3, NNAT, NES, HNRNPL, TCF4, MYL11, CCND2, VCAN, RPL35A, KDELR2, EID1, COL1A1, HSPD1, PCDHGA10, CCT6A, COL3A1, COL12A1, PTMS, APP, MORF4L1, PFDN5, EIF3C, MDK

Column: mmc5.xlsx-Table_S4-Unnamed_107
Genes (18): HSP90AA1, SNRNP200, ZFP36L2, HNRNPUL1, PSAP, RAC1, YWHAE, MRFAP1, TMED2, CELF1, EIF4H, NAP1L1, XRCC5, HDLBP, NDUFB9, CALM1, MDH2, CTSD

Column: mmc5.xlsx-Table_S4-Unnamed_108
Genes (51): GSN, DAG1, NEXN, PDE4DIP, ACTA1, FHL1, CFL2, MYOZ1, CAST, HSPB7, PRKACA, KLHL41, BLCAP, TTN, MYBPC1, SGCA, CS, SPTB, SLN, ATP2A1, CKM, HSPB8, A2M, KIF1B, MYL2, MEF2C, MYLK2, ACTN2, PDLIM3, DES, KIF5B, ATP2A2, CAP2, VCL, EIF3L, RBM24, TNNI2, LDB3, CA3, SMTNL2, MYL12A, FLNC, CDKN1A, BIN1, ZNF106, MAP4, NEB, TNNT3, SCARB2, EEF1A2, SVIL

Column: mmc5.xlsx-Table_S4-Unnamed_109
Genes (66): UBA52, OAZ1, HNRNPU, CSDE1, RPS16, RPLP2, VIM, B2M, RPL32, EIF4G2, RPL13, RPL11, ARF1, PMP22, P4HB, TMBIM6, FLNA, TPT1, RPS3, RHOA, DCN, ALDOA, RACK1, RPL23, TPM2, PSMA7, FTL, NUCLEOLIN, RPLP1, TNNC2, CD63, EEF2, CAPNS1, RPS11, TRIM28, SPARC, RPL37A, TNNT1, PEBP1, LDHA, RPL15, PTGES3, PRKAR1A, CCNI, YWHAG, GNAS, HNRNPA2B1, PCBP1, GAPDH, HSP90AB1, MYL1, ACTG1, GPX4, PPP2R1A, USP22, TLE5, TNNC1, TNNI1, IGFBP5, ANXA6, EIF4A2, SET, CNBP, PTP4A2, ATP5F1A, NACA

Column: mmc3.xlsx-Table_S2-Table_S2_Human_Fetal_Barcode_-_90_Classifier_Genes
Caption: preferentially of both first and second trimesters, were represented. Based on the classifier genes (**Table S2**)  Table S2. Human Fetal Barcode: 90 Classifier Genes and the Corresponding GO Enrichment, Related to Figure 2
Genes (86): NOTUM, MYL3, WIF1, CRABP1, RSPO2, HOXA10, CD5L, CADM3, KRTDAP, NHLH2, ANGPTL3, KISS1, ALDH1A2, KRT24, CYP4A22, NCAN, NPHS2, HLA-DRB1, PHOX2B, PRR32, NR5A1, TBX15, SLC12A1, RNF128, HOXC6, CLDN18, LHX9, SPRR1B, SCGB3A2, GPR22, CYP17A1, REG3G, EMX2, MEP1A, MAB21L2, HOXD9, MUC5AC, MYOG, PRL, TF, PRSS8, SERPINE1, PAX2, SHOX, MUC6, FOXF2, DNER, C7, MAB21L1, DCT, APOD, ALX4, WT1, SERPINA3, KRT1, TNMD, WNT6, MUC13, GREP1, SULT2A1, PDX1, GABRP, DEFB1, DCX, SLC13A4, MYT1L, SERPINI2, ITGB6, CPB1, HOXB8, LGALS14, ITIH1, HOXC10, ARHGAP36, VTCN1, MYBPH, FXYD6-FXYD2, GJB6, PITX2, CHGB, MEOX2, MRLN, MNX1, STMN2, BARX1, CBLIF

Column: mmc3.xlsx-Table_S2-Unnamed_1
Genes (85): HLA-DRB1, GREP1, MUC13, ITGB6, FXYD6-FXYD2, LHX9, NR5A1, STMN2, GJB6, SPRR1B, EMX2, VTCN1, ARHGAP36, TF, PAX2, SERPINI2, CLDN18, CYP4A22, MUC6, FOXF2, APOD, PHOX2B, KISS1, HOXC6, TNMD, DCT, SERPINE1, SULT2A1, MUC5AC, HOXB8, PRL, MAB21L1, LGALS14, ALDH1A2, MYL3, PDX1, NCAN, CRABP1, MYOG, ITIH1, RNF128, KRT1, GABRP, MUC16, DCX, SLC13A4, ANGPTL3, SERPINA3, CHGB, WIF1, HOXA10, RSPO2, NHLH2, KRTDAP, MYBPH, CADM3, HOXC10, PRR32, DNER, MNX1, SCGB3A2, SHOX, CD5L, MAB21L2, MYT1L, PRSS8, PITX2, HOXD9, TBX15, MEP1A, CYP17A1, KRT24, CPB1, GPR22, ALX4, BARX1, REG3G, MEOX2, SLC12A1, C7, WNT6, DEFB1, NPHS2, NOTUM, WT1
